Paper: PMC8959874
Gene lists read by software from the paper's tables and supplementary files (Rummagene). Names were converted to human gene symbols, whatever the organism studied; row order is not kept.

Column: dddt-16-769.nxml--Gene_Symbol
Caption: they possessed good binding activity. The details of the binding affinity were shown in **Table 4**  The Binding Affinity Between Active Compounds and Hub ProteinsKaempferolTP53AKT1RELAIL6MAPK1ESR1
Genes (40): GSTP1, IFNG, IGFBP3, BAX, AKT1, ICAM1, CASP8, CDKN1A, ABCG2, CCND1, ADRB2, IGF2, DPP4, CCL2, CAT, FN1, APP, AR, HIF1A, CHRM1, EGF, GSTM1, COL1A1, CDKN2A, EGFR, CD40LG, F2, ESR1, HSPB1, CAV1, HTR2A, CHRM3, BCL2, HMOX1, CRP, GJA1, CASP3, ADH1C, CHRM5, ERBB2

Column: dddt-16-769.nxml--Gene_Symbol_1
Caption: they possessed good binding activity. The details of the binding affinity were shown in **Table 4**  The Binding Affinity Between Active Compounds and Hub ProteinsKaempferolTP53AKT1RELAIL6MAPK1ESR1
Genes (39): NOS2, SLC6A4, IL10, IL2, SPP1, VEGFA, RELA, XDH, SOD1, NFE2L2, IL1B, IL4, MMP1, SLPI, PTGS2, PPARG, RUNX2, MMP9, IL1A, NOS3, IL6, NCF1, KDR, INSR, VCAM1, STAT1, PON1, SLC6A3, MET, MMP2, THBD, NR3C2, TP53, MPO, MAPK1, PTGES, SIRT1, MDM2, PTGS1

Column: dddt-16-769.nxml--Proteins
Caption: they possessed good binding activity. The details of the binding affinity were shown in **Table 4**  The Binding Affinity Between Active Compounds and Hub ProteinsKaempferolTP53AKT1RELAIL6MAPK1ESR1
Genes (6): AKT1, RELA, IL6, TP53, ESR1, MAPK1
